Gene lists read by software from the paper's tables and supplementary files (Rummagene). Names were converted to human gene symbols, whatever the organism studied; row order is not kept.

Genes (10): F2, F7, ATP5PF, F9, F5, F11, F3, F8, F10, F12
Column: ao4c02247.nxml-Table_2-Runs

Paper: PMC11618446
